Source: Rummagene, which extracts columns of genes from supplementary tables. Genes are given as human symbols even where the study used another organism, and not in the table's order.

Genes (5): HLA-DQB1 HLA-DRB1 HLA-DQA1 HLA-B HLA-C
Column: pone.0360632.s003.xlsx-Table_S1-Table_S1_Allele_frequencies_of_all_HLA_allele_groups_identified_in_the_cohort_Common_allele_groups_AF_5_in_bold_AF_allele_frequency

Paper: PMC13671539
